Paper: PMC12617688
Source: Rummagene, which extracts columns of genes from supplementary tables. Genes are given as human symbols even where the study used another organism, and not in the table's order.

Column: VCO-23-528.nxml-TABLE_2-Gene_symbol
Genes (14): BRAF, NRG3, RYR2, AKT2, KLK4, CSMD1, FGF6, KLK5, PTPRD, ZEB1, PIK3CG, NCOA2, KDM1A, MAP2K1

Column: VCO-23-528-s003.xlsx-Table_S3-SYMBOL
Genes (1245): MTUS2, SEPTIN12, MYPN, MORN4, TXLNG, EBF4, HMGCL, TYRO3, TRIM68, FGF7, HNRNPDL, RNF43, SETD6, DDX19A, TCN1, RELN, HIBADH, ZNF217, MYH13, EPHA7, CAMKK1, TRIB1, PRPF3, SLC12A3, TRIM9, CA10, ADAM15, IQSEC2, STARD3, LCN9, GBA2, DNAH11, CRBN, SEPHS1, SPATS2L, NTAQ1, POLR2E, PCNX1, MAPT, NHSL1, ADAM11, SAP25, CPAMD8, ARID4A, USP20, FBN2, GARRE1, PCF11, PIAS4, CDC42BPB, IRS2, TSHZ3, LARP1, ABHD11, MAP3K15, PKD1L3, XPOT, NCOA2, ADIPOR1, TRMT13, FKBP9, LCT, OR2B8, RALGAPA1, SHANK1, TAB3, CNGA2, SLC1A6, TRPV1, FANCA, GPR101, VPS13C, AP5Z1, HEATR6, WDR25, SLC44A1, SLC25A39, BNC1, AKT3, ENTPD7, CHRND, KEL, F13A1, GALNT13, APCDD1L, CYP11A1, ROCK1, CEP290, SYNE2, WNT9B, HGFAC, EFCAB11, LAMA2, MUC1, CFAP46, OCSTAMP, GPATCH8, GLYR1, SLC30A3, PCDH1, TUBGCP6, DPP10, CPPED1, ASPHD2, HECW1, DTNA, EARS2, ADAMTSL1, SULT2B1, POLE, KLK4, GPR37, PPARG, KRT9, RNF38, AFG1L, EGFLAM, CHD2, MARCHF6, EPHA6, GAS2L1, TPRA1, CCDC57, ALDH1L1, KIF2B, BBLN, LRIT2, MX2, NID2, KREMEN2, SIK3, AMER3, PDE6C, PDZD2, PDE1B, ARAP3, KDM4C, SCNN1A, OR4Q3, RASAL1, RTL1, TTN, DLG5, ITFG1, PCDHB16, ADAMTS13, ZNF133, KLHL27, RIOK1, CRYBB2, DHTKD1, ZNF875, CPNE2, SDK1, IGSF5, HSPBAP1, PLXNB1, ENTPD6, ETNPPL, APOA4, OTOP2, CFAP57, DNAJC10, TET1, ANKRD34C, JRKL, SLC44A5, SOAT1, FOCAD, OR2L13, WDFY3, MYO1A, CSMD1, NHERF4, FRS3, OR52B2, MAML2, FZD6, AP1M2, HYAL1, TTYH2, CENPE, CNTN6, SLC4A7, SENP1, HUS1, CLXN, ZBTB8A, EXTL1, PLSCR4, ZSCAN20, RNF144B, NECAB1, FRYL, COQ8A, MYO1B, UVSSA, CDK18, PSMB6, RNF208, KCNMA1, RNF169, PLEKHA6, OR8B4, CPT2, SGK2, MIB1, IPO11, LMAN1, COL22A1, CEP120, ODR4, TMEM63B, PAX8, SPAG5, CUL4B, MKI67, ZFYVE1, RASA1, PTPRD, COL19A1, MYOZ2, HADHA, CD109, XRCC1, DBX1, IQGAP1, CADPS, SH3KBP1, MIGA2, HEATR1, ASB15, SACK1F, SYNPO2, PTCH1, ACSF3, HDGFL2, EMILIN3, ETFA, TTK, TET2, POLDIP3, IDE, HMBOX1, CLCN5, A2ML1, HERC2, RBFOX1, UBE2C, VWA2, ZNF467, NRAP, PCNP, ZNF432, GRIK3, SUGP2, PPL, ZBTB17, FYCO1, PLPP7, ENOPH1, FHOD1, PTPRU, ABCA1, ASCC2, KDM1B, ANLN, DCAF15, INVS, MTMR10, KLHL7, CSNK2A2, SPATC1L, CASK, ANK2, NPY2R, OR2F1, ZNF532, PGGHG, TFPT, TAF12, PRKCZ, JAK2, SGCD, UNC45A, PACS2, LARGE1, OR10G9, UBAP2, CLIP2, CC2D1A, APH1B, EPOR, TMEM232, RADIL, EEPD1, FRMPD1, SPTBN5, CAPN10, WDR24, OR7D4, CSMD3, RAI1, ACSS3, INO80D, GRIN2B, ZBTB16, TMEM237, SH2B3, ADAMTS18, PLCZ1, ZFR, IPO7, RPL34, ZNF516, UCN3, ZBTB9, ALDH1A3, ALG3, BLTP1, PLD1, PRKAR1A, KLHL30, PHF2, RGSL1, CLDN17, IGSF10, DCDC2B, AADAT, ECM2, KATNIP, GNAT1, PMPCA, ZC3H12D, ZNF48, DGKG, HNRNPA3, ITGB2, PEX6, SPR, BACH1, DMPK, KDM6A, NCAM1, ARNT, ESCO2, NPC1, LAMC3, PIKFYVE, SEMA6D, AMFR, YIPF7, PAPPA2, DENND5A, GPKOW, PLXNB2, CCM2L, STIP1, DZIP1L, STAT6, ZFHX4, IGF1R, POLR3B, PNPLA8, ASB2, OR4K1, VGLL2, RNASEL, RNF17, DSCAM, GPI, SCN7A, MAMDC4, FAM135B, MUC5B, MYOCD, ZNF770, TRIM54, KCNC2, OR7A17, THADA, VAV1, NRXN2, SLX4, CD63, LINS1, MIB2, PLCB1, FGD2, KIAA1755, TEAD4, TRPM5, MAP7D1, TNFRSF6B, KIF16B, SULF1, BRINP1, CCNO, WDFY4, RXRA, ZNF488, TMEM243, BIRC6, NFATC1, STMND1, PLCG1, NOC3L, CASTOR2, EXOC3, ARMC2, EPG5, DOLPP1, KCTD14, CLCN6, TEX15, OR52A1, CPT1B, SIK2, ZZEF1, TMEM140, DOK1, SYNGAP1, SACS, COL4A5, FLT3, FER1L5, RPL13A, MTMR11, MYH9, NTSR2, F5, SPHKAP, RALYL, PRTG, USP24, CUL3, HGF, RIPK1, TMTC1, CDK10, SSBP2, MAP2K1, NRXN1, STAB2, CEBPB, WDR47, GOLPH3, ADAMTS1, GRM1, MIER1, RASAL3, CPD, SYCN, STK39, RHOBTB3, TKTL1, FGF6, GDPD5, LUZP1, UPF1, PANX2, MTERF3, HS1BP3, DMXL1, MED13, TMED9, SNW1, LONP2, STYXL2, PGK1, ANK1, RIN1, ESPL1, BLNK, ZNF512B, TSLP, OR8B3, PIK3CG, CWF19L1, KDM1A, RPS15, HMCN2, RAD17, MYO18B, EIF2AK3, REV3L, CABYR, KDM2B, RANBP2, ZNF773, DRAXIN, HNRNPF, SIPA1L3, EEIG1, TPGS2, LRCH3, DOCK7, COL24A1, JAM3, SLC18B1, PRMT8, RMC1, HOXD12, GFRA1, MGP, PLRG1, NDUFAF4, ARSG, PER1, RSF1, CCDC8, MEPE, ZMYND11, VPS4B, ATXN1, KIFC3, CASP6, PRRC2C, TMEM168, OR5I1, SCAND1, CCNF, IRF5, RAPGEF2, CUL9, ACLY, IQGAP3, WNT8A, PLEC, TRAF3, SLC5A5, GABRA1, SP3, CSF3R, SLCO3A1, DOP1B, RITA1, CCNA1, MDN1, USP42, PRLR, SLFN14, AFDN, NIPSNAP2, AHCYL2, MVB12B, CASP12, NTRK3, NOTCH2, HEATR4, SEMA4C, PTX3, DLGAP4, A4GALT, MTMR2, CIP2A, TMEM121B, DNAJC13, NFYA, DCBLD1, FSIP2, DICER1, DHX8, FAM161B, VPS16, DHX15, CFAP91, GRM5, RXFP1, SLC4A1AP, COPG2, SOAT2, MYT1L, COMMD4, OR10T2, IGSF9B, AFAP1L1, NTMT1, PI4KA, KISS1R, PAN2, KMT2C, VCAN, RPH3AL, MYH3, MMP15, XPO5, ADGRB3, NFE2L1, VWA8, TRMT112, TEX2, KPNA5, CUBN, OR4C15, ACKR3, DNAH10, PRMT7, PDCD5, APC2, KIAA0319L, LTBP1, ST18, DHX29, WASHC5, ITGB6, ITGA4, ATP5F1C, OSTF1, ARCN1, VWA5A, CEP295NL, ADCY8, MAST1, DNAH17, PINK1, AVPR1A, GPR83, ZNF618, PITPNM2, AKT1, FOXM1, POMT2, SERPIND1, KANSL1L, OR10Q1, P2RX7, HSP90AB1, TOPORS, SGCE, DIAPH3, MYCBPAP, ALG5, XRN2, AKT2, PLN, GABRA5, PAPPA, MTHFD1, DNAJC21, PSMG2, SLC9A2, DCAF5, COLEC10, YBX2, SCAMP1, RASL10B, JAG1, KCNT1, SHKBP1, MZF1, SYTL5, MAPK4, MAN1C1, CBR3, LCTL, AKAP9, ZNF521, PLEKHG1, POU2F2, OR8A1, HOXA4, PLOD2, DPYSL4, CD37, MEDAG, API5, UFL1, ABCD3, ASIC1, IFFO1, DNAH9, CDCP1, DUSP19, ERI1, CCDC81, CNTROB, DLX5, CANX, EWSR1, BTNL9, SFXN4, SMG7, ZNF283, ADAMTS17, SHOC1, CPZ, CDH8, NOTCH1, NKX2-5, MCM5, FAM117A, ENTHD1, KCNN4, CTPS1, ZNF75D, PDCD1, COX5B, DIP2A, ZSWIM2, BICDL1, AHCTF1, APOA1, SNRNP200, MAP3K7, NAV3, CFAP99, GDF5, FNBP1L, LOXHD1, S1PR4, DHRS13, LRP1B, LRP2, CYP7A1, INPP5A, ACACB, TROAP, RYR2, FNBP1, SYNE1, RUFY2, MEIKIN, GLB1L3, QSER1, ADAMTS10, BRINP2, MCHR2, IRAK1, CYTH2, GANC, MSN, DNAH14, RPL27, SLC22A3, OR10G6, FAM114A2, IFRD1, CTSC, CTNND2, OR8J2, TBL2, NRG3, NTM, SIM2, MYO19, LHPP, GAD1, SDK2, ABCA13, MYOF, PBRM1, CCP110, CFP, ATP7B, WAPL, KRT75, ARPC1B, THOC2, UNC79, SWT1, ANXA1, SLC24A4, ZCCHC2, FAM221B, ACE, TARDBP, INTS5, LY6G5B, PLCD1, MRE11, OXR1, CAMTA1, ZMYM4, APPL1, MIPEP, NWD1, MAN1A2, TMEM106B, IFT57, MPHOSPH9, HBP1, DYNC2I1, LRRC3, IPO9, ATP11C, PABPC1, USH2A, CHRD, PLVAP, NOTCH3, SNAPIN, HHLA1, SPIRE1, NME7, SLC23A3, GLS, TRANK1, CHERP, DISP3, HYDIN, CACNA1C, HCN2, SLC9C1, RLF, NUSAP1, HSF5, RBM25, MIOX, SPOCD1, CHD6, PSMB10, CDC123, MGA, SHISA2, PLCL1, ABCC2, MB21D2, MYH7, CAMTA2, POU6F1, PAPSS1, ADAR, CHAF1A, MGAM, SUGP1, LIMCH1, MUL1, ACAD11, ELL3, OR10D3, FIGNL1, SUPT20H, STK38, BRAF, OR6C1, CEP164, PIGR, MTMR12, RASAL2, WDR11, NCAPD2, MAP3K21, PDE3B, SF3B3, TNXB, CFAP97D1, TBC1D10C, RNF123, DDX59, ATG2A, FAXC, SALL1, NUP58, ADCY1, ITGA8, IQCF6, KCNQ5, SMAD3, CEP85, SLC6A1, POP1, ASPM, BCL11B, TTLL7, SLC39A12, CCDC180, GPS2, DEFB132, EFS, RYR1, PCNX3, PPP1R14D, ZNF703, POLA2, PACRGL, PPP1R42, AMBRA1, RNF41, COL17A1, GSE1, OR10A4, MFHAS1, IFTAP, RBM19, TEX28, LIG4, ADGRL1, CRTAC1, GPRC6A, SCG2, TENM3, ELK4, KDM3B, GALNS, VWA3A, TRAPPC9, QSOX1, LDB1, B4GALNT2, ELP5, COL28A1, PCARE, NOP2, RCAN1, ZMYM2, OR5L1, ZFP1, PML, RHCG, SUN2, ZEB1, SI, SGMS2, ARHGAP10, NOVA2, TBK1, LARP7, HUWE1, PREP, GRK6, LNX1, KIF26B, FAM110A, FSCB, NLRP5, SLC35F6, LEPR, REEP5, PPP1R12A, DIS3L2, MYCBP2, ZMYM3, FBXW2, AZIN2, NEURL4, RAD54L2, ZNF274, MAP1A, KCND1, RGS11, MYBPC2, ITPK1, SCN4A, GAL3ST2, KNTC1, BOD1L1, CYFIP1, MITF, NT5C, HHATL, EML2, NLGN3, RASEF, TMEM132D, ITK, KCNJ14, SPTBN1, GBF1, VCL, KLHL3, SLC14A2, NCKAP5L, CATSPERD, TCEA1, STK10, ACOT8, SIPA1L2, EPB41L3, TEX101, LONP1, UBR5, CLHC1, PPIL2, HERC1, MYLK, RSPO4, MARCHF2, OR13C2, ANO6, WARS1, RCHY1, KNCN, RIMS2, HDAC10, GSS, GRIA2, SLC3A1, ZBTB35, CPEB2, CCR3, ICE2, ZNF300, OR1A1, FLRT3, TRH, SBF1, PLA2G2E, TPP2, CDH22, FHL3, DHX38, PER2, DOCK10, USF3, ADGRV1, KMT2D, RIC3, EDEM3, DHRSX, RNF112, HOXA10, PTRH1, ACSL1, PPP1R27, ATP6V1G2, TMPRSS11F, CNTN4, LCP2, MLLT10, PANK3, SPTBN4, BAZ1B, FAT3, FBH1, WNT5B, DKC1, FLCN, TENM4, ZCCHC14, EHMT2, ARFGEF3, TFAP4, MSTN, TUB, PTPRQ, TTC4, SQOR, EFL1, RBP3, NOM1, AGBL3, HAL, ACOT11, PYGM, SLC38A5, NCAPD3, MED12, FAT4, GOLT1B, CLN5, SART3, TECTA, SLC22A13, WWC1, PPP6R3, FOXO3, EFR3B, TSPOAP1, SYBU, HDAC9, FBRSL1, LAMA4, CAD, USP5, B3GNT6, NLRP6, PRDM1, NANOS2, AKAP13, ZSWIM4, NBEA, NCOA4, UBR3, CERKL, SLC26A8, PXDN, ARHGEF40, PKN3, SMURF1, SIRAL1, NRXN3, BTF3L4, ZNRF1, CACNA1A, SPOCK1, TNS2, AMPH, AGAP3, CREBBP, SPATA31F1, WDR41, VASH1, MEP1A, PCLO, L3HYPDH, UNC5D, TSHZ2, TMEM150A, LRRC32, FBXL7, TMEM278, FCHO1, FMO1, CDH19, ITGB3, TGFBR3, CACNA1G, ST6GALNAC5, TTLL5, NCOR1, MEA1, COL6A6, MCM3AP, ASTN2, TCF19, DRC7, KANK4, IARS1, IDS, SETDB2, POGZ, HMCN1, BCO1, ADAMTSL2, BCOR, ADAMTS8, PKHD1, OR56B1, PLEKHG3, LRRC49, APAF1, MELTF, NRN1L, FLNA, MYH10, CCL26, PTAFR, DAB2, PLIN2, TMTC4, CUEDC1, LPL, PPP1R15A, HLA-DQB1, PKHD1L1, NDUFS8, OR8G5, COQ8B, PSMD1, KLF6, ACBD4, RAVER2, SPRTN, UBAP2L, LAMA1, HERC4, ZNF831, CHD7, PRICKLE2, TLR10, ANKRD52, F11, RMND5B, SF3B4, GSX1, PDZK1IP1, GPR33, PSMC2, LARP4B, ZWILCH, NUAK1, BCHE, RALA, RBM41, BASP1, OPHN1, ZNF784, FOXH1, GADD45GIP1, DNAJB1, IL18RAP, ST8SIA3, DOK5, UBXN10, THSD7A, CCDC88B, CPXM1, MAMSTR, WDR90, METTL22, PSMD3, SEL1L, MAP4K1, SLC39A2, RAPGEF3, TOP2B, RRM2, RWDD4, TEAD3, EVA1C, SETBP1, RNF2, TMEM154, FOXI1, BAZ1A, PEG3, PBK, ZAP70, NCOR2, LRRC28, LPAR6, ATP11B, NSD3, NRBP1, MYRF, RREB1, RIOK2, TPM1, SMOC1, INTS6, RNF180, PXDNL, PTK2B, MEX3A, CARMIL1, PDYN, SYT10, LAMA3, FGD5, TARS1, ACVR2A, MON2, EGR2, IWS1, IL18R1, VCAM1, PHYH, CTNNA3, KCNA6, TNNT2, NHEJ1, PTPRG, CATSPERB, CCN4
